Source: Rummagene, which extracts columns of genes from supplementary tables. Genes are given as human symbols even where the study used another organism, and not in the table's order.

Genes (10): ACE ACE2 AGT AGTR1 AGTR2 BORCS7 ECE1 EDN1 MFN2 WNK1
Column: ijmsv16p0793.nxml--CHR
Caption: Table **3**  Association Analyses6FGF5 (nearby)ECE1MFN2AGTBORCS7AGTR1AGTR2EDN1ACE2WNK11ACE

Paper: PMC6643104
